Source: Rummagene, which extracts columns of genes from supplementary tables. Genes are given as human symbols even where the study used another organism, and not in the table's order.

Genes (40): ABLIM1, ANK1, ANK3, ANKRD33B, AOPEP, CABLES1, CACNA1G, CEACAM7, CEBPA, COBL, CPLX2, CXCL16, CXXC5, DBP, EFCAB3, EGLN3, FGFR3, FOXA2, GREM2, HOXC13, HR, HRK, INHBB, KIAA1217, LRP2, MYO5B, NR2F2, NR5A2, NRG2, NTRK3, PAPLN, PMP22, PREX1, RASSF5, SHLD1, SLC5A11, SYT12, TC2N, VAV3, WNT6
Column: cancers-12-03649.nxml--Overlap_H3K27me3_EZH2
Caption: 40 most up-regulated genes presenting an increased enrichment of KDM6B alone was summarized in **Table 2**  A list of 40 most up-regulated genes in EMT and associated with KDM6B recruitment. Genes previously associated to EMT are underlinedLAMC2MMP2IFI44PDPNEPHB1ADAMTS6PLXNA2CORO2BWNT5BFGF1IL11SERPINE1SORBS2ST3GAL1ADRB2FLRT2CCBE1ITGA1GABBR2CNTNAP2TSPAN2MAMDC2ABLIM3PDE11ASPOCK1FHOD3LPAR5KIF26BSTC1FILIP1LGPAMFRMD6COL1A1PID1NTN1CDCP1SCG5TNS1CUX2COL13A1

Genes (40): ABLIM3, ADAMTS6, ADRB2, CCBE1, CDCP1, CNTNAP2, COL13A1, COL1A1, CORO2B, CUX2, EPHB1, FGF1, FHOD3, FILIP1L, FLRT2, FRMD6, GABBR2, GPAM, IFI44, IL11, ITGA1, KIF26B, LAMC2, LPAR5, MAMDC2, MMP2, NTN1, PDE11A, PDPN, PID1, PLXNA2, SCG5, SERPINE1, SORBS2, SPOCK1, ST3GAL1, STC1, TNS1, TSPAN2, WNT5B
Column: cancers-12-03649.nxml--Overlap

Paper: PMC7762040
